Paper: PMC4930407
Gene lists read by software from the paper's tables and supplementary files (Rummagene). Names were converted to human gene symbols, whatever the organism studied; row order is not kept.

Column: v1.xml-Table_1-Name
Genes (10): AICDA, APOBEC1, APOBEC2, APOBEC3A, APOBEC3B, APOBEC3C, APOBEC3F, APOBEC3G, APOBEC3H, APOBEC4
